Paper: PMC9672046 (part 1 of 2)
Source: Rummagene, which extracts columns of genes from supplementary tables. Genes are given as human symbols even where the study used another organism, and not in the table's order.

Column: 41598_2022_24211_MOESM2_ESM.txt--Hugo_Symbol; 41598_2022_24211_MOESM2_ESM.txt--SYMBOL
Caption: of variants from 29,958 to 3,445, which are presumed to be somatic (Supplemental File **S1**)  Supplementary Information 1
Genes (1742): A2M, AAK1, AAMP, ABCA7, ABCB6, ABCC5, ABCD1, ABCE1, ABCF3, ABCG2, ABHD14A-ACY1, ABL1, ABR, ACACA, ACACB, ACAD11, ACADS, ACADVL, ACD, ACER2, ACO1, ACRBP, ACSBG1, ACSF3, ACSM3, ACTA1, ACTR2, ADAMTS12, ADAMTS7, ADAMTSL1, ADAMTSL2, ADAMTSL4, ADCK2, ADCK5, ADCY3, ADGRA2, ADIG, ADNP, ADPRHL1, ADRA1D, ADRB1, AGBL1, AGFG1, AGO2, AGO3, AGO4, AGRN, AGT, AHNAK, AHSG, AK2, AK3, AKAP13, AKAP8, AKAP9, AKR1B15, ALDH7A1, ALG13, ALMS1, AMACR, AMD1, AMHR2, AMY2B, ANAPC5, ANGPTL1, ANK2, ANKMY1, ANKRD11, ANKRD20A1, ANKRD30B, ANKRD33, ANKRD36C, ANKRD60, ANKRD9, ANO1, ANXA8L1, AP2A2, AP2M1, APBB1, APBB1IP, APOB, APOBEC3A, APOE, APOH, AQP2, AR, ARAP1, ARAP2, ARHGAP11A, ARHGAP20, ARHGAP29, ARHGAP39, ARHGAP42, ARHGAP45, ARHGAP5, ARHGEF1, ARHGEF26, ARHGEF3, ARHGEF39, ARID1A, ARID1B, ARID2, ARID3A, ARID5A, ARK2N, ARMH4, ARNT, ARRDC5, ASAH2, ASAP2, ASB11, ASB6, ASCL1, ASIC5, ASPN, ASTE1, ASXL3, ATAD2, ATAT1, ATE1, ATG4B, ATG7, ATM, ATN1, ATP10B, ATP10D, ATP11A, ATP11C, ATP13A3, ATP13A4, ATP1A3, ATP5F1A, ATP9B, ATXN1, ATXN1L, ATXN2, ATXN3, B3GAT3, B4GALNT4, BAG5, BAG6, BAIAP3, BBS9, BCAR1, BCL11B, BCO2, BCOR, BCORL1, BCS1L, BDKRB2, BECN2, BEND6, BEND7, BEST1, BHLHA15, BHLHE22, BIRC6, BLTP3A, BMP6, BPTF, BRAT1, BRCA2, BRD10, BRD3, BRD7, BRD8, BRINP2, BRPF1, BSG, BSN, BSPRY, BTBD2, BTBD3, BTN3A1, C11orf87, C17orf107, C18orf63, C1QA, C1QL4, C1orf115, C2CD2L, C2CD5, C4orf54, C8orf74, C8orf89, C9orf50, CA13, CAAP1, CACNA1A, CACNA1C, CACNA1F, CACNA2D1, CACNA2D4, CACNB2, CALHM3, CALR3, CAMSAP2, CAMSAP3, CAMTA2, CAND2, CAPN14, CAPN2, CAPRIN1, CARD10, CASKIN2, CASR, CATSPERB, CCAR2, CCDC106, CCDC175, CCDC177, CCDC187, CCDC28A, CCDC59, CCDC61, CCDC66, CCDC8, CCDC85C, CCHCR1, CCL4L2, CCND1, CCNK, CCS, CD163L1, CD1B, CD1C, CD24, CD2BP2, CD5L, CDC27, CDC42EP3, CDC5L, CDH24, CDHR1, CDHR4, CDK11A, CDK11B, CDK8, CDRT15, CELF4, CELSR2, CELSR3, CENPL, CENPVL3, CEPT1, CES1, CFAP107, CFAP251, CFAP74, CGB5, CHD1, CHD6, CHD8, CHI3L1, CHIT1, CHRD, CHRDL1, CHRM1, CHRNB2, CIDEA, CIITA, CIMIP1, CKAP2, CKAP2L, CLASP1, CLCA4, CLCF1, CLCN4, CLDN2, CLEC18B, CLINT1, CLIP1, CLRN2, CLSTN3, CMTR2, CNIH1, CNN1, CNNM2, CNOT2, CNST, CNTN4, CNTN5, CNTNAP3, CNTNAP3B, CNTNAP5, COL13A1, COL18A1, COL25A1, COL4A3, COL4A6, COL5A1, COL6A3, COL9A1, COLEC10, COP1, COPB2, COPE, COPG2, COX15, COX18, CPNE2, CPNE3, CRACD, CRAMP1, CRB2, CRELD1, CRLF2, CRY2, CRYGA, CRYL1, CSAG1, CSF1R, CSGALNACT1, CSMD2, CSMD3, CTAG2, CTCF, CTSA, CTSB, CUL5, CWC22, CWC25, CWF19L2, CX3CL1, CYB5R4, CYP21A2, CYP2C19, CYP2D7, CYP3A5, CYP4F2, CYP4F3, CYP51A1, CYP7A1, CYSRT1, CYTIP, DARS2, DCAF1, DCAF12L2, DCAF15, DCAF8L2, DCDC1, DCUN1D5, DDIT3, DDX31, DDX3Y, DEDD2, DENND3, DENND4B, DERL3, DGCR2, DGCR8, DGKI, DHRS4, DHX34, DHX57, DIAPH2, DICER1, DLGAP3, DLX6, DMGDH, DMTF1, DNAH1, DNAH11, DNAH12, DNAH2, DNAH5, DNAH7, DNAH8, DNAH9, DNAI7, DNAJA1, DNAJB6, DNAJC1, DNAJC22, DNAJC5G, DNHD1, DNMT1, DNMT3A, DOC2B, DOCK10, DOCK3, DOCK5, DOCK8, DOT1L, DPEP3, DPP3, DRC11L, DRC7, DRGX, DROSHA, DSEL, DSG1, DST, DTNA, DUOX1, DUX4, DVL3, DXO, DYM, DYNC2H1, DYRK1A, DYRK4, DYSF, E2F4, EBI3, ECHS1, EDA, EEF1D, EFCAB7, EFCC1, EFNA5, EFR3B, EFTUD2, EGLN3, EGR4, EHD1, EHD2, EHMT2, EIF3L, EIF5B, ELFN1, ELK3, ELOVL2, ELP2, EMILIN1, ENO4, ENPP7, EP400, EPCIP, EPHB6, EPN1, EPN2, EPPK1, EPS15, ERBB4, ERFE, ERN2, ESPL1, ESR2, ETFA, ETS1, EVC2, EXD3, EXO5, EXOC2, EXOSC10, EXOSC7, EXOSC9, EYA4, F2, F2RL3, FADS6, FAHD2A, FAM114A1, FAM169A, FAM181A, FAM186A, FAM236C, FAM43B, FAM47B, FAM47C, FAM86B1, FAM90A1, FANCM, FASTKD1, FASTKD4, FAT1, FAT2, FAT3, FBN3, FBXL14, FBXL18, FBXL4, FBXL6, FBXO24, FBXO47, FBXW10B, FBXW8, FCGBP, FCHO1, FCHO2, FCRLB, FDFT1, FDPS, FEM1A, FER1L5, FER1L6, FGD1, FGF16, FGFR2, FHDC1, FHL1, FHOD3, FILIP1L, FIZ1, FKBP6, FLG, FLNA, FLT3LG, FMNL2, FN1, FNDC7, FNIP1, FOLR3, FOXB2, FOXD4L4, FOXD4L5, FOXD4L6, FOXF1, FOXF2, FOXH1, FOXI3, FOXM1, FOXO6, FOXRED1, FRAS1, FREM2, FRG2C, FRMD1, FRMPD1, FRS3, FSCN2, FTL, FYB2, FZD3, GAA, GABRA5, GAGE10, GAGE13, GALNT11, GANC, GAPVD1, GARIN5A, GCC2, GDF9, GFM2, GLE1, GLI1, GLIS1, GLS2, GLT8D2, GMFB, GNG11, GNL3, GOLGA2, GOLGA6B, GOLGA6L1, GOLGA6L10, GOLGA6L2, GOLGA6L4, GOLGA6L6, GOLGA6L9, GOLGA8F, GOLGA8H, GOLGA8K, GOLGA8M, GOLGA8N, GOLGA8R, GON4L, GPAT4, GPI, GPR180, GPR19, GPR20, GPR50, GPRIN1, GPRIN2, GPSM1, GRAMD1B, GRIA4, GRID2IP, GRIN2A, GRINA, GRIP2, GRK6, GRM1, GRM4, GSC, GSE1, GSTT2B, GTF2IRD2, GTF3C5, GTPBP2, GTPBP6, GTSE1, H2AC14, H2AC25, H2BC15, H3C6, H4C8, HAS2, HCFC1, HCK, HCN1, HDIP1, HECA, HECTD1, HEPH, HERC2, HERC4, HIC2, HLA-DQA2, HLA-DQB2, HLA-DRB5, HMCN2, HMG20B, HNRNPUL2, HOMER3, HOXA1, HOXA11, HOXB1, HOXC6, HRH3, HS3ST4, HSD3B2, HSFX2, HSP90AA1, HSPA1L, HSPA2, HSPA8, HSPB3, HTT, HUWE1, HYAL3, HYDIN, ICE1, IFFO1, IFI27, IFIH1, IFNGR1, IFT20, IGF2R, IGFL4, IGSF9, IHH, IL13RA2, IL18BP, ILDR2, ILK, IMPA2, IMPDH1, IMPG2, INF2, ING1, INPP5D, INPP5F, INPPL1, INSR, INTS1, INVS, IPMK, IPO9, IQCJ-SCHIP1, IQSEC1, IRF1, IRF2BP2, IRF4, IRS4, ISYNA1, ITGB7, ITGB8, ITPKA, ITPKB, JAK1, JCAD, JKAMP, JUN, KANK2, KANSL1L, KASH5, KATNAL2, KCNB2, KCNE1, KCNG4, KCNH8, KCNJ18, KCNJ9, KCNK5, KCNMA1, KCNMB2, KCNN3, KCNN4, KCNQ1, KCNQ5, KCNV2, KCTD1, KCTD18, KDM2A, KDM5D, KDM6B, KIAA0825, KIAA1549, KIAA1671, KIAA1958, KIAA2012, KIAA2013, KIF17, KIF1A, KIF1B, KIF1C, KIFAP3, KIR2DL1, KIR2DL3, KIR2DL4, KIR2DS4, KIR3DL1, KIR3DL2, KIR3DL3, KIRREL2, KISS1, KL, KLF18, KLHDC8A, KLHL15, KLHL17, KLHL24, KLHL3, KLHL30, KLHL34, KLKB1, KMT2B, KMT2D, KNDC1, KNG1, KPTN, KRR1, KRT18, KRT2, KRT28, KRT4, KRT6B, KRTAP1-3, KRTAP10-5, KRTAP10-6, KRTAP10-9, KRTAP17-1, KRTAP2-2, KRTAP4-11, KRTAP4-5, KRTAP4-7, KRTAP5-1, KRTAP5-10, KRTAP5-11, KRTAP5-3, KRTAP5-5, KRTAP5-7, KRTAP5-8, KRTAP9-1, KRTAP9-9, LAG3, LAMA1, LAMA2, LAMA5, LARGE1, LARP4, LARS2, LCE1F, LCE4A, LCT, LDOC1, LENG8, LENG9, LGALS8, LGR4, LILRA1, LILRA2, LILRA4, LILRA6, LILRB1, LILRB2, LILRB3, LIMK2, LMF1, LMNB1, LNP1, LNX2, LOC102723475, LONRF2, LOXL3, LPAR2, LPIN1, LRP2, LRP5, LRRC37B, LRRC41, LRRC4B, LRRC7, LRRC8D, LSR, LTK, LTV1, LURAP1L, LUZP4, LYPLA2, LZTR1, LZTS2, MACC1, MACF1, MACO1, MACROD1, MACROD2, MADCAM1, MADD, MAG, MAGED1, MAGEH1, MAMDC4, MAMLD1, MAN1C1, MAP1S, MAP3K1, MAP3K14, MAP3K19, MAP7D3, MAPK7, MAPRE3, MAST2, MATN2, MBD2, MBD6, MBOAT2, MCFD2, MCHR2, MCM2, MCTP2, MDGA2, MDN1, MECP2, MEF2D, MEFV, MEGF6, MEIS1, METTL22, METTL2B, METTL4, MEX3C, MFAP1, MFN2, MFSD11, MGAT5, MGAT5B, MGLL, MGRN1, MICA, MICAL2, MICAL3, MICU1, MID1, MIDEAS, MIER3, MISP, MLC1, MLIP, MLLT1, MMP21, MN1, MNDA, MNS1, MOBP, MORC4, MPDZ, MRC1, MRGPRX1, MRGPRX3, MROH7, MRPL24, MRPL28, MRPL30, MRPL33, MRPL38, MRTFA, MSH2, MSH3, MSH6, MTCH2, MTCL1, MTFR1L, MTNR1A, MTRR, MTSS2, MTTP, MUC1, MUC12, MUC16, MUC19, MUC2, MUC21, MUC22, MUC3A, MUC4, MUC5AC, MUC5B, MUC6, MUSK, MX1, MXRA8, MYBBP1A, MYBL2, MYBPH, MYCT1, MYD88, MYO15B, MYO16, MYO19, MYO3A, MYO5C, MYO6, MYOM2, MYORG, MYT1L, N4BP2, NADK, NANOGP8, NARF, NBEA, NBEAL2, NBPF1, NBPF10, NBPF11, NBPF12, NBPF14, NBPF15, NBPF20, NBPF26, NBPF9, NCAN, NCKAP1L, NCKIPSD, NCOA3, NCOA5, NCOR2, NEB, NECTIN3, NEDD9, NEFH, NEIL1, NEK10, NEK9, NES, NETO1, NEU1, NFASC, NFAT5, NFATC4, NFKB2, NFX1, NGF, NHLH1, NHLRC2, NHS, NIBAN2, NKAP, NKX1-1, NKX2-5, NKX2-6, NLGN4Y, NLK, NLRX1, NME7, NMUR1, NOL4L, NOM1, NOMO2, NOP14, NOP9, NOS1, NOSTRIN, NOTCH1, NOTCH4, NPAS4, NPIPB12, NPIPB15, NPIPB4, NPIPB7, NPR2, NPY4R2, NR1I2, NR2C2, NR4A1, NRCAM, NRG1, NRXN2, NRXN3, NSD1, NSRP1, NSUN2, NT5C1B, NT5C2, NT5DC2, NTMT1, NTNG2, NUMA1, NUP133, NUP58, NUP88, NUS1, NUTM1, NUTM2E, NUTM2F, NWD1, NXPE3, NXPH3, NXPH4, NYAP1, OAS2, OAZ2, OBP2B, OBSCN, ODAM, OGFOD2, OMG, OR10A5, OR10G2, OR10T2, OR11G2, OR11H1, OR11H2, OR11H7, OR11L1, OR1E2, OR2F1, OR2T29, OR4C11, OR4C13, OR4C3, OR4F6, OR4K3, OR4N2, OR51B6, OR51E2, OR5AC2, OR5T1, OR6C70, OR6C75, OR6P1, ORAI1, ORMDL1, OSBPL6, OSR1, OTOF, OTOGL, OTOL1, OTOP1, OTUD1, OTUD7A, OXCT1, OXR1, PABPC4, PACSIN1, PAK1, PAK6, PALM2AKAP2, PARP6, PAWR, PAX1, PAXBP1, PC, PCBP4, PCDH1, PCDH11Y, PCDH12, PCDH19, PCDH8, PCDHA4, PCDHB11, PCDHB14, PCDHB15, PCDHB16, PCDHB2, PCDHB3, PCDHB4, PCDHB9, PCDHGA10, PCDHGA2, PCDHGB4, PCDHGC5, PCF11, PCNT, PCNX2, PCNX3, PCSK4, PCYOX1, PDCD7, PDE3A, PDE4DIP, PDGFB, PDP2, PDZD4, PECAM1, PEG10, PEG3, PER3, PEX5L, PFAS, PFKFB3, PGAM4, PGAP6, PGGHG, PGM2L1, PGM5, PHACTR1, PHACTR2, PHF2, PHF23, PHKA2, PHLDB2, PHLPP1, PIAS2, PIEZO2, PIGA, PIK3C2B, PIK3CA, PIK3CG, PIK3R6, PIP4K2A, PITPNM1, PITPNM3, PKD1, PKD1L1, PKD2, PKDREJ, PLCB2, PLCD3, PLCL1, PLCL2, PLCZ1, PLEC, PLEKHA6, PLEKHG6, PLEKHH1, PLEKHJ1, PLIN4, PLIN5, PLPPR5, PLSCR2, PLXNB2, PLXNB3, PNMA3, PNMA6A, PNMA6E, PNPLA7, POC5, POGZ, POLA1, POLD1, POLDIP2, POLG, POLR1G, POLR2A, POLR2B, POLR3B, POM121C, POTEB3, POTEF, POTEJ, POU3F2, POU4F1, POU4F2, POU4F3, POU5F1B, POU6F1, PPARGC1A, PPFIA1, PPFIA4, PPM1B, PPM1J, PPM1M, PPP1CC, PPP1R14B, PPP1R18, PPP1R42, PPP2R1A, PPP2R2B, PPP2R3B, PPP2R5A, PRAF2, PRAG1, PRAMEF10, PRAMEF11, PRAMEF12, PRAMEF15, PRAMEF17, PRAMEF18, PRAMEF19, PRAMEF20, PRAMEF33, PRAMEF7, PRAMEF8, PRAMEF9, PRB3, PRDM9, PRKAR1B, PRKCD, PRKCG, PRKCI, PRKCSH, PRKDC, PRKRA, PROB1, PROC, PRPF31, PRPF40A, PRPF8, PRR22, PRR23A, PRSS1, PRSS2, PRSS3, PRSS36, PRSS8, PRUNE2, PSENEN, PTBP3, PTCH1, PTEN, PTGES3, PTMA, PTOV1, PTPN20, PTPN21, PTPRC, PTPRF, PTPRK, PTPRO, PTPRT, PXMP4, PZP, QRICH1, QRICH2, QSOX1, R3HDM1, RAB14, RAB20, RAB42, RABEP1, RAD18, RADIL, RAI1, RALGAPB, RANGAP1, RAPGEF6, RASAL2, RASSF2, RASSF5, RBBP5, RBBP8, RBFOX2, RBM27, RBM42, RBM6, RBMXL3, RBPJL, RC3H1, RCAN1, REDIC1, REG3A, REL, RELN, RELT, REPIN1, RGN, RGPD3, RGS22, RGSL1, RHBDF2, RHOBTB3, RIC1, RIMBP3, RIMBP3B, RIN2, RIOK3, RNASEL, RNF10, RNF111, RNF113B, RNF146, RNF168, RNF19A, RNF19B, RNF213, RNF24, RNF43, RO60, ROBO2, ROCK1, ROS1, RP1, RP1L1, RPL14, RPL15, RPL22, RPS11, RPS6KA2, RPS6KC1, RRBP1, RRP12, RSPH6A, RSPH9, RSPO2, RTBDN, RTEL1, RTL5, RTTN, RUNDC3A, RUNDC3B, RUSC2, RXFP4, RXRG, RYR1, RYR3, S1PR1, SACK1C, SACK1H, SALL3, SAMD1, SAMD12, SAMD15, SATB1, SBF2, SCGB1C2, SCO1, SCRIB, SCUBE1, SDK2, SEC23A, SEC23B, SEC24D, SEC31A, SEC63, SECISBP2, SELENOM, SELL, SEMA5B, SENP7, SERPINB2, SERTAD4, SESN3, SETD1B, SETD5, SGSM2, SH2B1, SH3BP2, SH3BP4, SH3RF2, SH3TC1, SHANK1, SHANK3, SHISA6, SHROOM2, SIK2, SIK3, SIN3B, SIPA1L2, SIX3, SKIDA1, SLAMF1, SLBP, SLC12A2, SLC12A4, SLC15A4, SLC16A11, SLC17A1, SLC17A2, SLC19A1, SLC19A2, SLC25A10, SLC25A36, SLC25A41, SLC26A4, SLC26A7, SLC28A3, SLC2A13, SLC34A3, SLC35C1, SLC35F3, SLC38A1, SLC38A6, SLC38A7, SLC3A2, SLC44A1, SLC44A2, SLC45A2, SLC46A1, SLC6A1, SLC6A14, SLC6A15, SLC6A7, SLC71A1, SLC7A2, SLC8A1, SLC9A2, SLC9A4, SLITRK5, SMAD6, SMAD7, SMAD9, SMARCA2, SMARCA5, SMARCAD1, SMARCC2, SMC2, SMC3, SMC5, SMG1, SMO, SMOC1, SMOX, SNRNP35, SNRNP70, SNX29, SNX33, SORBS3, SORCS1, SORCS2, SORT1, SOS1, SOWAHA, SOX8, SPANXB1, SPANXC, SPANXD, SPATA31A1, SPATA31A3, SPATA31A5, SPATA31H1, SPATA9, SPDYE16, SPDYE5, SPEG, SPEM1, SPHKAP, SPOCK1, SPRED3, SPRR2D, SPTAN1, SPTB, SPTBN1, SRC, SREBF2, SRRT, SSBP2, STAC2, STAP1, STARD9, STAT3, STAT5A, STK17A, STK26, STK32C, STK39, STOX2, STRN3, STT3B, STX1A, SULF2, SULT1A1, SUN2, SUPT20HL1, SVOP, SWAP70, SYCE2, SYN1, SYN2, SYNGAP1, SYNJ1, SYNPO2, SYT12, SZT2, TAF1, TANC2, TAOK2, TAS2R19, TAS2R31, TBC1D2B, TBC1D30, TBC1D3B, TBC1D3F, TBC1D3I, TBC1D8, TBCK, TBL1Y, TBP, TBXAS1, TCERG1, TCHH, TCIRG1, TCL1B, TCN1, TCP11X2, TDG, TDRD1, TDRD6, TECTA, TELO2, TENM4, TENT5A, TESPA1, TET3, TEX101, TFAP2A, TFCP2, TFEC, TGFBR3, TGFBR3L, THG1L, THOC1, TIAM2, TIMCC, TIMELESS, TIMM23B, TIMM50, TJP2, TLE1, TLN2, TMCC1, TMEM132B, TMEM132D, TMEM14C, TMEM174, TMEM247, TMEM255A, TMEM26, TMEM266, TMEM39B, TMEM8B, TMPRSS11D, TMPRSS11E, TMPRSS11F, TNFRSF11A, TNFRSF11B, TNFSF12, TNK2, TNPO3, TNR, TNRC6A, TNRC6B, TNRC6C, TNS1, TNXB, TONSL, TOPORS, TP53BP2, TRAPPC14, TRH, TRIM11, TRIM23, TRIM38, TRIM51, TRIM59, TRIM64B, TRIO, TRIP10, TRMO, TRPC1, TRPM2, TRPM5, TRPM6, TRPM7, TRPV1, TRPV5, TRRAP, TSBP1, TSHZ3, TSNARE1, TSPAN10, TSPAN4, TSPYL1, TSPYL2, TSR1, TTBK1, TTC28, TTC39A, TTC39B, TTC9, TTK, TTN, TUBA1B, TUBA1C, TUBB2A, TUBB8, TUBGCP5, TULP1, TUT1, TUT4, TXNDC12, TXNDC2, TYW1B, UBE2K, UBE3C, UBR5, UBTF, UBXN10, UBXN2B, UGGT1, UGP2, UGT2A3, ULK1, UMODL1, UNC13D, UNC45B, UNC79, URB2, URI1, USF3, USH2A, USHBP1, USO1, USP14, USP17L17, USP21, USP36, USP48, USP49, USP9X, USP9Y, UTP14A, UTP20, UTY, VCX, VCX3A, VDR, VEZF1, VGLL1, VIT, VPS13A, VPS13B, VPS13C, VPS13D, VPS37D, VSIG10L, VWA3A, VWF, WASHC2A, WBP2NL, WDCP, WDFY3, WDR31, WDR47, WDR49, WDR5, WDR77, WDR81, WDR87, WDTC1, WFIKKN2, WIPF2, WIPI1, WNK2, WNK4, WNT7B, WRAP53, XIRP1, XIRP2, XKR3, XKR6, XRN2, XYLT2, YBX1, YIF1B, YY1, ZAN, ZBTB1, ZBTB7C, ZC3H12D, ZC3H14, ZC3H18, ZC3H6, ZC3HAV1, ZCCHC2, ZDBF2, ZDHHC15, ZDHHC17, ZFHX2, ZFHX3, ZFP28, ZFPL1, ZFPM1, ZFYVE9, ZIC1, ZKSCAN3, ZMIZ2, ZMYM2, ZMYM3, ZNF112, ZNF142, ZNF169, ZNF180, ZNF185, ZNF19, ZNF205, ZNF227, ZNF26, ZNF280C, ZNF281, ZNF285, ZNF296, ZNF316, ZNF318, ZNF365, ZNF407, ZNF423, ZNF425, ZNF441, ZNF451, ZNF462, ZNF469, ZNF518B, ZNF521, ZNF547, ZNF551, ZNF552, ZNF556, ZNF567, ZNF575, ZNF581, ZNF592, ZNF605, ZNF608, ZNF653, ZNF687, ZNF696, ZNF697, ZNF705B, ZNF71, ZNF714, ZNF717, ZNF721, ZNF750, ZNF786, ZNF84, ZNF846, ZNF853, ZNF862, ZNF878, ZNF99, ZNG1E, ZNRF1, ZSCAN5A, ZSWIM6, ZXDC, ZYX, ZZEF1

Column: 41598_2022_24211_MOESM2_ESM.txt--Gene
Caption: of variants from 29,958 to 3,445, which are presumed to be somatic (Supplemental File **S1**)  Supplementary Information 1
Genes (1742): A2M, AAK1, AAMP, ABCA7, ABCB6, ABCC5, ABCD1, ABCE1, ABCF3, ABCG2, ABHD14A-ACY1, ABL1, ABR, ACACA, ACACB, ACAD11, ACADS, ACADVL, ACD, ACER2, ACO1, ACRBP, ACSBG1, ACSF3, ACSM3, ACTA1, ACTR2, ADAMTS12, ADAMTS7, ADAMTSL1, ADAMTSL2, ADAMTSL4, ADCK2, ADCK5, ADCY3, ADGRA2, ADIG, ADNP, ADPRHL1, ADRA1D, ADRB1, AGBL1, AGFG1, AGO2, AGO3, AGO4, AGRN, AGT, AHNAK, AHSG, AK2, AK3, AKAP13, AKAP8, AKAP9, AKR1B15, ALDH7A1, ALG13, ALMS1, AMACR, AMD1, AMHR2, AMY2B, ANAPC5, ANGPTL1, ANK2, ANKMY1, ANKRD11, ANKRD20A1, ANKRD30B, ANKRD33, ANKRD36C, ANKRD60, ANKRD9, ANO1, ANXA8L1, AP2A2, AP2M1, APBB1, APBB1IP, APOB, APOBEC3A, APOE, APOH, AQP2, AR, ARAP1, ARAP2, ARHGAP11A, ARHGAP20, ARHGAP29, ARHGAP39, ARHGAP42, ARHGAP45, ARHGAP5, ARHGEF1, ARHGEF26, ARHGEF3, ARHGEF39, ARID1A, ARID1B, ARID2, ARID3A, ARID5A, ARK2N, ARMH4, ARNT, ARRDC5, ASAH2, ASAP2, ASB11, ASB6, ASCL1, ASIC5, ASPN, ASTE1, ASXL3, ATAD2, ATAT1, ATE1, ATG4B, ATG7, ATM, ATN1, ATP10B, ATP10D, ATP11A, ATP11C, ATP13A3, ATP13A4, ATP1A3, ATP5F1A, ATP9B, ATXN1, ATXN1L, ATXN2, ATXN3, B3GAT3, B4GALNT4, BAG5, BAG6, BAIAP3, BBS9, BCAR1, BCL11B, BCO2, BCOR, BCORL1, BCS1L, BDKRB2, BECN2, BEND6, BEND7, BEST1, BHLHA15, BHLHE22, BIRC6, BLTP3A, BMP6, BPTF, BRAT1, BRCA2, BRD10, BRD3, BRD7, BRD8, BRINP2, BRPF1, BSG, BSN, BSPRY, BTBD2, BTBD3, BTN3A1, C11orf87, C17orf107, C18orf63, C1QA, C1QL4, C1orf115, C2CD2L, C2CD5, C4orf54, C8orf74, C8orf89, C9orf50, CA13, CAAP1, CACNA1A, CACNA1C, CACNA1F, CACNA2D1, CACNA2D4, CACNB2, CALHM3, CALR3, CAMSAP2, CAMSAP3, CAMTA2, CAND2, CAPN14, CAPN2, CAPRIN1, CARD10, CASKIN2, CASR, CATSPERB, CCAR2, CCDC106, CCDC175, CCDC177, CCDC187, CCDC28A, CCDC59, CCDC61, CCDC66, CCDC8, CCDC85C, CCHCR1, CCL4L2, CCND1, CCNK, CCS, CD163L1, CD1B, CD1C, CD24, CD2BP2, CD5L, CDC27, CDC42EP3, CDC5L, CDH24, CDHR1, CDHR4, CDK11A, CDK11B, CDK8, CDRT15, CELF4, CELSR2, CELSR3, CENPL, CENPVL3, CEPT1, CES1, CFAP107, CFAP251, CFAP74, CGB5, CHD1, CHD6, CHD8, CHI3L1, CHIT1, CHRD, CHRDL1, CHRM1, CHRNB2, CIDEA, CIITA, CIMIP1, CKAP2, CKAP2L, CLASP1, CLCA4, CLCF1, CLCN4, CLDN2, CLEC18B, CLINT1, CLIP1, CLRN2, CLSTN3, CMTR2, CNIH1, CNN1, CNNM2, CNOT2, CNST, CNTN4, CNTN5, CNTNAP3, CNTNAP3B, CNTNAP5, COL13A1, COL18A1, COL25A1, COL4A3, COL4A6, COL5A1, COL6A3, COL9A1, COLEC10, COP1, COPB2, COPE, COPG2, COX15, COX18, CPNE2, CPNE3, CRACD, CRAMP1, CRB2, CRELD1, CRLF2, CRY2, CRYGA, CRYL1, CSAG1, CSF1R, CSGALNACT1, CSMD2, CSMD3, CTAG2, CTCF, CTSA, CTSB, CUL5, CWC22, CWC25, CWF19L2, CX3CL1, CYB5R4, CYP21A2, CYP2C19, CYP3A5, CYP4F2, CYP4F3, CYP51A1, CYP7A1, CYSRT1, CYTIP, DARS2, DCAF1, DCAF12L2, DCAF15, DCAF8L2, DCDC1, DCUN1D5, DDIT3, DDX31, DDX3Y, DEDD2, DENND3, DENND4B, DERL3, DGCR2, DGCR8, DGKI, DHRS4, DHX34, DHX57, DIAPH2, DICER1, DLGAP3, DLX6, DMGDH, DMTF1, DNAH1, DNAH11, DNAH12, DNAH2, DNAH5, DNAH7, DNAH8, DNAH9, DNAI7, DNAJA1, DNAJB6, DNAJC1, DNAJC22, DNAJC5G, DNHD1, DNMT1, DNMT3A, DOC2B, DOCK10, DOCK3, DOCK5, DOCK8, DOT1L, DPEP3, DPP3, DRC11L, DRC7, DRGX, DROSHA, DSEL, DSG1, DST, DTNA, DUOX1, DUX4, DVL3, DXO, DYM, DYNC2H1, DYRK1A, DYRK4, DYSF, E2F4, EBI3, ECHS1, EDA, EEF1D, EFCAB7, EFCC1, EFNA5, EFR3B, EFTUD2, EGLN3, EGR4, EHD1, EHD2, EHMT2, EIF3L, EIF5B, ELFN1, ELK3, ELOVL2, ELP2, EMILIN1, ENO4, ENPP7, EP400, EPCIP, EPHB6, EPN1, EPN2, EPPK1, EPS15, ERBB4, ERFE, ERN2, ESPL1, ESR2, ETFA, ETS1, EVC2, EXD3, EXO5, EXOC2, EXOSC10, EXOSC7, EXOSC9, EYA4, F2, F2RL3, FADS6, FAHD2A, FAM114A1, FAM169A, FAM181A, FAM186A, FAM236C, FAM43B, FAM47B, FAM47C, FAM86B1, FAM90A1, FANCM, FASTKD1, FASTKD4, FAT1, FAT2, FAT3, FBN3, FBXL14, FBXL18, FBXL4, FBXL6, FBXO24, FBXO47, FBXW10B, FBXW8, FCGBP, FCHO1, FCHO2, FCRLB, FDFT1, FDPS, FEM1A, FER1L5, FER1L6, FGD1, FGF16, FGFR2, FHDC1, FHL1, FHOD3, FILIP1L, FIZ1, FKBP6, FLG, FLNA, FLT3LG, FMNL2, FN1, FNDC7, FNIP1, FOLR3, FOXB2, FOXD4L4, FOXD4L5, FOXD4L6, FOXF1, FOXF2, FOXH1, FOXI3, FOXM1, FOXO6, FOXRED1, FRAS1, FREM2, FRG2C, FRMD1, FRMPD1, FRS3, FSCN2, FTL, FYB2, FZD3, GAA, GABRA5, GAGE10, GAGE13, GALNT11, GANC, GAPVD1, GARIN5A, GCC2, GDF9, GFM2, GLE1, GLI1, GLIS1, GLS2, GLT8D2, GMFB, GNG11, GNL3, GOLGA2, GOLGA6B, GOLGA6L1, GOLGA6L10, GOLGA6L2, GOLGA6L4, GOLGA6L6, GOLGA6L9, GOLGA8F, GOLGA8H, GOLGA8K, GOLGA8M, GOLGA8N, GOLGA8R, GON4L, GPAT4, GPI, GPR180, GPR19, GPR20, GPR50, GPRIN1, GPRIN2, GPSM1, GRAMD1B, GRIA4, GRID2IP, GRIN2A, GRINA, GRIP2, GRK6, GRM1, GRM4, GSC, GSE1, GSTT2B, GTF2IRD2, GTF3C5, GTPBP2, GTPBP6, GTSE1, H2AC14, H2AC25, H2BC15, H3C6, H4C8, HAS2, HCFC1, HCK, HCN1, HDIP1, HECA, HECTD1, HEPH, HERC2, HERC4, HIC2, HLA-DQA2, HLA-DQB2, HLA-DRB5, HMCN2, HMG20B, HNRNPUL2, HOMER3, HOXA1, HOXA11, HOXB1, HOXC6, HRH3, HS3ST4, HSD3B2, HSFX2, HSP90AA1, HSPA1L, HSPA2, HSPA8, HSPB3, HTT, HUWE1, HYAL3, HYDIN, ICE1, IFFO1, IFI27, IFIH1, IFNGR1, IFT20, IGF2R, IGFL4, IGSF9, IHH, IL13RA2, IL18BP, ILDR2, ILK, IMPA2, IMPDH1, IMPG2, INF2, ING1, INPP5D, INPP5F, INPPL1, INSR, INTS1, INVS, IPMK, IPO9, IQCJ-SCHIP1, IQSEC1, IRF1, IRF2BP2, IRF4, IRS4, ISYNA1, ITGB7, ITGB8, ITPKA, ITPKB, JAK1, JCAD, JKAMP, JUN, KANK2, KANSL1L, KASH5, KATNAL2, KCNB2, KCNE1, KCNG4, KCNH8, KCNJ18, KCNJ9, KCNK5, KCNMA1, KCNMB2, KCNN3, KCNN4, KCNQ1, KCNQ5, KCNV2, KCTD1, KCTD18, KDM2A, KDM5D, KDM6B, KIAA0825, KIAA1549, KIAA1671, KIAA1958, KIAA2012, KIAA2013, KIF17, KIF1A, KIF1B, KIF1C, KIFAP3, KIR2DL1, KIR2DL3, KIR2DL4, KIR2DS4, KIR3DL1, KIR3DL2, KIR3DL3, KIRREL2, KISS1, KL, KLF18, KLHDC8A, KLHL15, KLHL17, KLHL24, KLHL3, KLHL30, KLHL34, KLKB1, KMT2B, KMT2D, KNDC1, KNG1, KPTN, KRR1, KRT18, KRT2, KRT28, KRT4, KRT6B, KRTAP1-3, KRTAP10-5, KRTAP10-6, KRTAP10-9, KRTAP17-1, KRTAP2-2, KRTAP4-11, KRTAP4-5, KRTAP4-7, KRTAP5-1, KRTAP5-10, KRTAP5-11, KRTAP5-3, KRTAP5-5, KRTAP5-7, KRTAP5-8, KRTAP9-1, KRTAP9-9, LAG3, LAMA1, LAMA2, LAMA5, LARGE1, LARP4, LARS2, LCE1F, LCE4A, LCT, LDOC1, LENG8, LENG9, LGALS8, LGR4, LILRA1, LILRA2, LILRA4, LILRA6, LILRB1, LILRB2, LILRB3, LIMK2, LMF1, LMNB1, LNP1, LNX2, LOC102723475, LOC122526780, LOC128125822, LOC400499, LONRF2, LOXL3, LPAR2, LPIN1, LRP2, LRP5, LRRC37B, LRRC41, LRRC4B, LRRC7, LRRC8D, LSR, LTK, LTV1, LURAP1L, LUZP4, LYPLA2, LZTR1, LZTS2, MACC1, MACF1, MACO1, MACROD1, MACROD2, MADCAM1, MADD, MAG, MAGED1, MAGEH1, MAMDC4, MAMLD1, MAN1C1, MAP1S, MAP3K1, MAP3K14, MAP3K19, MAP7D3, MAPK7, MAPRE3, MAST2, MATN2, MBD2, MBD6, MBOAT2, MCFD2, MCHR2, MCM2, MCTP2, MDGA2, MDN1, MECP2, MEF2D, MEFV, MEGF6, MEIS1, METTL22, METTL2B, METTL4, MEX3C, MFAP1, MFN2, MFSD11, MGAT5, MGAT5B, MGLL, MGRN1, MICA, MICAL2, MICAL3, MICU1, MID1, MIDEAS, MIER3, MISP, MLC1, MLIP, MLLT1, MMP21, MN1, MNDA, MNS1, MOBP, MORC4, MPDZ, MRC1, MRGPRX1, MRGPRX3, MROH7, MRPL24, MRPL28, MRPL30, MRPL33, MRPL38, MRTFA, MSH2, MSH3, MSH6, MTCH2, MTCL1, MTFR1L, MTNR1A, MTRR, MTSS2, MTTP, MUC1, MUC12, MUC16, MUC19, MUC2, MUC21, MUC22, MUC3A, MUC4, MUC5AC, MUC5B, MUC6, MUSK, MX1, MXRA8, MYBBP1A, MYBL2, MYBPH, MYCT1, MYD88, MYO15B, MYO16, MYO19, MYO3A, MYO5C, MYO6, MYOM2, MYORG, MYT1L, N4BP2, NADK, NANOGP8, NARF, NBEA, NBEAL2, NBPF1, NBPF10, NBPF11, NBPF12, NBPF14, NBPF15, NBPF20, NBPF26, NBPF9, NCAN, NCKAP1L, NCKIPSD, NCOA3, NCOA5, NCOR2, NEB, NECTIN3, NEDD9, NEFH, NEIL1, NEK10, NEK9, NES, NETO1, NEU1, NFASC, NFAT5, NFATC4, NFKB2, NFX1, NGF, NHLH1, NHLRC2, NHS, NIBAN2, NKAP, NKX1-1, NKX2-5, NKX2-6, NLGN4Y, NLK, NLRX1, NME7, NMUR1, NOL4L, NOM1, NOP14, NOP9, NOS1, NOSTRIN, NOTCH1, NOTCH4, NPAS4, NPIPB12, NPIPB15, NPIPB4, NPIPB7, NPR2, NPY4R2, NR1I2, NR2C2, NR4A1, NRCAM, NRG1, NRXN2, NRXN3, NSD1, NSRP1, NSUN2, NT5C1B, NT5C2, NT5DC2, NTMT1, NTNG2, NUMA1, NUP133, NUP58, NUP88, NUS1, NUTM1, NUTM2E, NUTM2F, NWD1, NXPE3, NXPH3, NXPH4, NYAP1, OAS2, OAZ2, OBP2B, OBSCN, ODAM, OGFOD2, OMG, OR10A5, OR10G2, OR10T2, OR11G2, OR11H1, OR11H2, OR11L1, OR1E2, OR2F1, OR2T29, OR4C11, OR4C13, OR4C3, OR4F6, OR4K3, OR4N2, OR51B6, OR51E2, OR5AC2, OR5T1, OR6C70, OR6C75, OR6P1, ORMDL1, OSBPL6, OSR1, OTOF, OTOGL, OTOL1, OTOP1, OTUD1, OTUD7A, OXCT1, OXR1, PABPC4, PACSIN1, PAK1, PALM2AKAP2, PALS2, PARP6, PAWR, PAX1, PAXBP1, PC, PCBP4, PCDH1, PCDH11Y, PCDH12, PCDH19, PCDH8, PCDHA4, PCDHB11, PCDHB14, PCDHB15, PCDHB16, PCDHB2, PCDHB3, PCDHB4, PCDHB9, PCDHGA10, PCDHGA2, PCDHGB4, PCDHGC5, PCF11, PCNT, PCNX2, PCNX3, PCSK4, PCYOX1, PDCD7, PDE3A, PDE4DIP, PDGFB, PDP2, PDZD4, PECAM1, PEG10, PEG3, PER3, PEX5L, PFAS, PFKFB3, PGAM4, PGAP6, PGGHG, PGM2L1, PGM5, PHACTR1, PHACTR2, PHF2, PHF23, PHKA2, PHLDB2, PHLPP1, PIAS2, PIEZO2, PIGA, PIK3C2B, PIK3CA, PIK3CG, PIK3R6, PIP4K2A, PITPNM1, PITPNM3, PKD1, PKD1L1, PKD2, PKDREJ, PLCB2, PLCD3, PLCL1, PLCL2, PLCZ1, PLEC, PLEKHA6, PLEKHG6, PLEKHH1, PLEKHJ1, PLIN4, PLIN5, PLPPR5, PLSCR2, PLXNB2, PLXNB3, PNMA3, PNMA6A, PNMA6E, PNPLA7, POC5, POGZ, POLA1, POLD1, POLDIP2, POLG, POLR1G, POLR2A, POLR2B, POLR3B, POM121C, POTEB3, POTEF, POTEJ, POU3F2, POU4F1, POU4F2, POU4F3, POU5F1B, POU6F1, PPARGC1A, PPFIA1, PPFIA4, PPM1B, PPM1J, PPM1M, PPP1CC, PPP1R14B, PPP1R18, PPP1R42, PPP2R1A, PPP2R2B, PPP2R3B, PPP2R5A, PRAF2, PRAG1, PRAMEF10, PRAMEF11, PRAMEF12, PRAMEF15, PRAMEF17, PRAMEF18, PRAMEF19, PRAMEF20, PRAMEF33, PRAMEF7, PRAMEF8, PRAMEF9, PRB3, PRDM9, PRKAR1B, PRKCD, PRKCG, PRKCI, PRKCSH, PRKDC, PRKRA, PROB1, PROC, PRPF31, PRPF40A, PRPF8, PRR22, PRR23A, PRSS1, PRSS2, PRSS3, PRSS36, PRSS8, PRUNE2, PSENEN, PTBP3, PTCH1, PTEN, PTGES3, PTMA, PTOV1, PTPN20, PTPN21, PTPRC, PTPRF, PTPRK, PTPRO, PTPRT, PXMP4, PZP, QRICH1, QRICH2, QSOX1, R3HDM1, RAB14, RAB20, RAB42, RABEP1, RAD18, RADIL, RAI1, RALGAPB, RANGAP1, RAPGEF6, RASAL2, RASSF2, RASSF5, RBBP5, RBBP8, RBFOX2, RBM27, RBM42, RBM6, RBMXL3, RBPJL, RC3H1, RCAN1, REDIC1, REG3A, REL, RELN, RELT, REPIN1, RGN, RGPD3, RGS22, RGSL1, RHBDF2, RHOBTB3, RIC1, RIMBP3, RIMBP3B, RIN2, RIOK3, RNASEL, RNF10, RNF111, RNF113B, RNF146, RNF168, RNF19A, RNF19B, RNF213, RNF24, RNF43, RO60, ROBO2, ROCK1, ROS1, RP1, RP1L1, RPL14, RPL15, RPL22, RPS11, RPS6KA2, RPS6KC1, RRBP1, RRP12, RSPH6A, RSPH9, RSPO2, RTBDN, RTEL1, RTL5, RTTN, RUNDC3A, RUNDC3B, RUSC2, RXFP4, RXRG, RYR1, RYR3, S1PR1, SACK1C, SACK1H, SALL3, SAMD1, SAMD12, SAMD15, SATB1, SBF2, SCGB1C2, SCO1, SCRIB, SCUBE1, SDK2, SEC23A, SEC23B, SEC24D, SEC31A, SEC63, SECISBP2, SELENOM, SELL, SEMA5B, SENP7, SERPINB2, SERTAD4, SESN3, SETD1B, SETD5, SGSM2, SH2B1, SH3BP2, SH3BP4, SH3RF2, SH3TC1, SHANK1, SHANK3, SHISA6, SHROOM2, SIK2, SIK3, SIN3B, SIPA1L2, SIX3, SKIDA1, SLAMF1, SLBP, SLC12A2, SLC12A4, SLC15A4, SLC16A11, SLC17A1, SLC17A2, SLC19A1, SLC19A2, SLC25A10, SLC25A36, SLC25A41, SLC26A4, SLC26A7, SLC28A3, SLC2A13, SLC34A3, SLC35C1, SLC35F3, SLC38A1, SLC38A6, SLC38A7, SLC3A2, SLC44A1, SLC44A2, SLC45A2, SLC46A1, SLC6A1, SLC6A14, SLC6A15, SLC6A7, SLC71A1, SLC7A2, SLC8A1, SLC9A2, SLC9A4, SLITRK5, SMAD6, SMAD7, SMAD9, SMARCA2, SMARCA5, SMARCAD1, SMARCC2, SMC2, SMC3, SMC5, SMG1, SMO, SMOC1, SMOX, SNRNP35, SNRNP70, SNX29, SNX33, SORBS3, SORCS1, SORCS2, SORT1, SOS1, SOWAHA, SOX8, SPANXB1, SPANXC, SPANXD, SPATA31A1, SPATA31A3, SPATA31A5, SPATA31H1, SPATA9, SPDYE16, SPDYE5, SPEG, SPEM1, SPHKAP, SPOCK1, SPRED3, SPRR2D, SPTAN1, SPTB, SPTBN1, SRC, SREBF2, SRRT, SSBP2, STAC2, STAP1, STARD9, STAT3, STAT5A, STK17A, STK26, STK32C, STK39, STOX2, STRN3, STT3B, STX1A, SULF2, SULT1A1, SUN2, SUPT20HL1, SVOP, SWAP70, SYCE2, SYN1, SYN2, SYNGAP1, SYNJ1, SYNPO2, SYT12, SYT15B, SZT2, TAF1, TANC2, TAOK2, TAS2R19, TAS2R31, TBC1D2B, TBC1D30, TBC1D3B, TBC1D3F, TBC1D3I, TBC1D8, TBCK, TBL1Y, TBP, TBXAS1, TCERG1, TCHH, TCIRG1, TCL1B, TCN1, TCP11X2, TDG, TDRD1, TDRD6, TECTA, TELO2, TENM4, TENT5A, TESPA1, TET3, TEX101, TFAP2A, TFCP2, TFEC, TGFBR3, TGFBR3L, THG1L, THOC1, TIAM2, TIMCC, TIMELESS, TIMM23B, TIMM50, TJP2, TLE1, TLN2, TMCC1, TMEM132B, TMEM132D, TMEM14C, TMEM174, TMEM247, TMEM255A, TMEM26, TMEM266, TMEM39B, TMEM8B, TMPRSS11D, TMPRSS11E, TMPRSS11F, TNFRSF11A, TNFRSF11B, TNFSF12, TNK2, TNPO3, TNR, TNRC6A, TNRC6B, TNRC6C, TNS1, TNXB, TONSL, TOPORS, TP53BP2, TRAPPC14, TRH, TRIM11, TRIM23, TRIM38, TRIM51, TRIM59, TRIM64B, TRIO, TRIP10, TRMO, TRPC1, TRPM2, TRPM5, TRPM6, TRPM7, TRPV1, TRPV5, TRRAP, TSBP1, TSHZ3, TSNARE1, TSPAN10, TSPAN4, TSPYL1, TSPYL2, TSR1, TTBK1, TTC28, TTC39A, TTC39B, TTC9, TTK, TTN, TUBA1B, TUBA1C, TUBB2A, TUBB8, TUBGCP5, TULP1, TUT1, TUT4, TXNDC12, TXNDC2, TYW1B, UBE2K, UBE3C, UBR5, UBTF, UBXN10, UBXN2B, UGGT1, UGP2, UGT2A3, ULK1, UMODL1, UNC13D, UNC45B, UNC79, URB2, URI1, USF3, USH2A, USHBP1, USO1, USP14, USP17L17, USP21, USP36, USP48, USP49, USP9X, USP9Y, UTP14A, UTP20, UTY, VCX, VCX3A, VDR, VEZF1, VGLL1, VIT, VPS13A, VPS13B, VPS13C, VPS13D, VPS37D, VSIG10L, VWA3A, VWF, WASHC2A, WBP2NL, WDCP, WDFY3, WDR31, WDR47, WDR49, WDR5, WDR77, WDR81, WDR87, WDTC1, WFIKKN2, WIPF2, WIPI1, WNK2, WNK4, WNT7B, WRAP53, XIRP1, XIRP2, XKR3, XKR6, XRN2, XYLT2, YBX1, YIF1B, YY1, ZAN, ZBTB1, ZBTB7C, ZC3H12D, ZC3H14, ZC3H18, ZC3H6, ZC3HAV1, ZCCHC2, ZDBF2, ZDHHC15, ZDHHC17, ZFHX2, ZFHX3, ZFP28, ZFPL1, ZFPM1, ZFYVE9, ZIC1, ZKSCAN3, ZMIZ2, ZMYM2, ZMYM3, ZNF112, ZNF142, ZNF169, ZNF180, ZNF185, ZNF19, ZNF205, ZNF227, ZNF26, ZNF280C, ZNF281, ZNF285, ZNF296, ZNF316, ZNF318, ZNF365, ZNF407, ZNF423, ZNF425, ZNF441, ZNF451, ZNF462, ZNF469, ZNF518B, ZNF521, ZNF547, ZNF551, ZNF552, ZNF556, ZNF567, ZNF575, ZNF581, ZNF592, ZNF605, ZNF608, ZNF653, ZNF687, ZNF696, ZNF697, ZNF705B, ZNF71, ZNF714, ZNF717, ZNF721, ZNF750, ZNF786, ZNF84, ZNF846, ZNF853, ZNF862, ZNF878, ZNF99, ZNG1E, ZNRF1, ZSCAN5A, ZSWIM6, ZXDC, ZYX, ZZEF1
